Paper: PMC7424824
Gene lists read by software from the paper's tables and supplementary files (Rummagene). Names were converted to human gene symbols, whatever the organism studied; row order is not kept.

Column: main.nxml--Unnamed_0
Caption: 3A–F. Galectin-1 levels also correlated positively with C-reactive protein (CRP), IL-6, TNF-α, and IFN-γ (**Table 2**)  Spearman correlations between galectin-1 and inflammatory markersCRPTNF-αIFN-γIL-1βIL-2IL-4IL-6IL-8IL-10IL-12 p70IL-13
Genes (6): CRP, IL10, IL13, IL2, IL4, IL6
